Paper: PMC10746608 (part 17 of 37)
Source: Rummagene, which extracts columns of genes from supplementary tables. Genes are given as human symbols even where the study used another organism, and not in the table's order.

Column: 427_2023_709_MOESM4_ESM.xlsx-SOX2_targets_enrichment-Unnamed_18
Caption: goal, we first performed enrichment analyses on the lists of the known targets of **4**  Supplemental data file 4. GO analyses of TFs KLF4, MITF, NR3C1, and SOX2. (XLSX 2673 kb)
Genes (258): ACAD11, ACTN1, ACTN4, ACTR2, ADAM19, AGO1, AKT3, ANGPT1, ANKFY1, APC, APOE, ARHGDIA, ARHGEF10, ARHGEF12, ARNT, ASTN1, AXIN1, BAG1, BAIAP2L1, BCL2, BDKRB2, BID, BNIP3L, BSG, BTRC, CA9, CADM1, CALR, CAMK2B, CAMK2D, CAPN1, CARM1, CASP3, CAVIN1, CCL2, CCND1, CCNE2, CDC27, CDH1, CDH10, CDK2, CFL1, CFLAR, CHEK1, CISH, CLDN6, CLOCK, COPS7A, CPSF6, CREB3L4, CREBBP, CRKL, CSNK1E, CSNK2A1, CSNK2A2, CTNNA1, CTNNB1, CTSL, DAXX, DCK, DKK1, DLL4, DOCK10, DPYSL2, DPYSL5, DST, DYNC1LI1, EBF1, ECT2, EDN1, EFNB3, EGF, EPHA7, EREG, FBXW7, FDFT1, FGD4, FGF10, FGF9, FGFR1OP2, FKBP4, FN1, FNBP1, FOS, FYN, FZD3, GAB1, GDF11, GET4, GLUL, GNA12, GNA14, GNAS, GNRHR, GREM2, H2AC14, H2AC4, H2AC6, H2AZ1, H2BC12L, H3C8, HBEGF, HES7, HEY1, HGF, HLA-E, HNRNPA1, HSP90AA1, HTR7, HYAL3, IFNAR2, IGF1R, IGFBP3, IL1R1, IL6ST, ITGA3, ITGAV, JAK3, JUNB, JUP, KCNH7, KDR, KIRREL3, KRAS, LEF1, LIPG, LMNB2, LMX1B, LSM10, MAGI2, MAP2K1, MAP2K3, MAP3K2, MAP3K8, MAPK1, MAPK4, MAPKAPK5, MBTPS2, MCF2L, MECOM, MED1, MEF2B, MIF, MOBP, MRPL13, MSX2, MT2A, MYBL2, MYC, MYOZ2, NADK, NCAM1, NCK2, NCOA2, NCOA3, NCOR1, NFATC3, NGFR, NRG1, NRG3, NTRK2, PAK3, PAK6, PARP6, PBX1, PDHA2, PDK1, PDPK1, PER1, PIAS3, PIK3CA, PIK3R1, PLAAT3, PLCE1, PMAIP1, PNP, PPARGC1A, PPP2R1A, PPP2R5A, PPP2R5C, PREX2, PRKACB, PRKAR1A, PRKAR1B, PRKCA, PRKCE, PRKCH, PRKCI, PRPF18, PSENEN, PSMD7, RAB31, RAC1, RAC2, RAF1, RAG2, RASSF5, RBFOX1, RGS3, RHOA, RIPK2, RNF125, RPS19, RPS6KA3, RPS6KA5, RRAS2, RUNX3, SALL4, SCN5A, SDCBP, SEC24B, SEMA6D, SERTAD2, SH3GL2, SIRPA, SKP2, SLC12A6, SLC39A1, SLC5A6, SLC6A14, SLC7A5, SMAD3, SMO, SNRPG, SOX2, SOX5, SPDEF, STARD5, STAT1, STMN1, SUMO2, TBC1D10B, TBX5, TCF7L1, TCF7L2, TEAD1, TGIF1, TGIF2, TGM2, THBS1, THBS2, TIAM1, TLK1, TMOD1, TP53, TRAF4, TRIM24, UBC, UNC5B, VAV2, VDR, VPS36, WNT4, WNT5A, XPO1, YWHAG, ZMIZ1, ZNF281

Column: 427_2023_709_MOESM4_ESM.xlsx-SOX2_targets_enrichment-Unnamed_19
Caption: goal, we first performed enrichment analyses on the lists of the known targets of **4**  Supplemental data file 4. GO analyses of TFs KLF4, MITF, NR3C1, and SOX2. (XLSX 2673 kb)
Genes (262): ABCC1, ACTN1, ACTN4, ADAM10, ADAMTS16, AGO2, AKT3, APH1A, ARAP2, ARHGDIA, ARHGDIB, ARHGEF10, ARX, ATF6, AXIN1, AXIN2, BAIAP2L1, BCL2, BNIP3, BTC, C1QBP, CA14, CACNA2D1, CAMK2D, CANX, CAPN1, CAPN5, CASK, CASP3, CAVIN1, CCL2, CCNE2, CDC23, CDC25A, CDH1, CDH11, CDH2, CDK5RAP2, CHEK1, CHEK2, CLASP1, CLDN4, CLDN5, COL4A1, COL4A2, COL9A3, CPT1A, CREB3L4, CREBBP, CRKL, CSNK1E, CSNK2A1, CTBP2, CXCL12, CYP1B1, DAXX, DDIT3, DEPDC1B, DKK2, DMD, DNMT3B, DPYSL2, DPYSL3, DPYSL4, DUSP1, DUSP5, DYNC1LI2, EED, EGR1, ENC1, ENPP1, EPHB2, ERBB2, EREG, FADS1, FARP1, FBXW11, FGF20, FGF4, FGF9, FNBP1, FOS, FOXD3, FOXP1, FRS2, FZD1, FZD2, FZD3, GAB1, GAB2, GABARAPL2, GGPS1, GNA12, GNA15, GNG10, GNG2, GRB2, GTSE1, H1-4, H2AC4, H2AC6, H2AX, H2BC21, H3C10, HEY1, HGF, HNF1B, HSP90AA1, HUS1, IDS, IFNAR2, IFNGR1, IGFBP3, IL10, IL15RA, IL1R2, IL2, IQGAP1, ISL1, ITGAV, ITGB8, JAK1, JUP, KCNH2, KDR, KIF5A, KLF15, LCK, LIPE, LMNB2, LTBP1, MAP2K1, MAP2K3, MAP2K7, MAP3K9, MAPK1, MAPT, MBD2, MCL1, MDM2, MECP2, MEF2B, METTL3, MIF, MSH6, MTHFD2, MTNR1A, MYBL2, MYC, MYO18A, NCK2, NCOA1, NEFM, NFE2L2, NKX6-1, NOCT, NOXA1, NPM1, NRG1, NRG2, NRG3, NRTN, NTRK2, NUDT12, PARD3, PARP1, PATZ1, PCMTD1, PDE4D, PDHA1, PDK1, PDPK1, PELO, PER2, PEX11A, PFN1, PIAS3, PIAS4, PIK3CA, PIM2, PIP4K2A, PLA2G10, PLA2G4A, PLAUR, PLCE1, PLCG1, PLXNA1, PMAIP1, PPID, PPP2R1A, PPP2R1B, PREX1, PREX2, PRKACB, PRKAR1A, PRKAR1B, PRKCA, PRKCE, PRKCH, PRKCI, PRKCQ, PRKD3, PROX1, PSMD8, PTK2B, PTPN6, RAB4A, RAC1, RAF1, RALGDS, RASA1, RBFOX1, RBP1, RBP4, RFC5, RHOA, RIPK2, RRAS, RUNX1, RUNX2, SCN5A, SHC4, SKIL, SKP2, SLC7A7, SLC9A2, SLCO2B1, SOX6, SPP1, SRSF2, ST6GAL1, STARD6, STARD8, STAT1, STAT3, TBC1D10B, TBL1X, TCF7, TCF7L1, TEAD1, TERF1, TFDP1, TGFB2, TGIF2, TIMP1, TLE2, TNN, TNS3, TP53, TRIM25, TWSG1, UBB, UNC5C, VAV3, VEGFA, WNT5A, XRCC1, XRN2, YWHAG, YWHAQ, ZFYVE16, ZNF19

Column: 427_2023_709_MOESM4_ESM.xlsx-SOX2_targets_enrichment-Unnamed_20
Caption: goal, we first performed enrichment analyses on the lists of the known targets of **4**  Supplemental data file 4. GO analyses of TFs KLF4, MITF, NR3C1, and SOX2. (XLSX 2673 kb)
Genes (255): A2M, ACACA, ACAD11, ACAP1, ACOT9, ACSL1, ACTN1, ACTN4, ADAM10, ADAM17, ADAMTS15, ADAP1, ADRM1, AKT1S1, AKT3, ANK2, ANXA9, AP2M1, ARFGEF1, ARHGEF12, ARHGEF17, ARHGEF18, ATF3, ATF4, ATP6V1G1, BCL2, BSCL2, BTK, BTRC, CA13, CADM2, CAV1, CCND1, CDC25A, CDC25B, CDH1, CDH12, CDK5RAP2, CDYL, CEBPZ, CENPU, CHEK2, CHMP4C, CLDN11, CLDN4, COG7, COL4A2, CREB3L1, CREBBP, CSNK1E, CSNK2A1, CSNK2A2, CTNNA1, CTNNA2, DAG1, DAPK1, DAXX, DGKQ, DIAPH1, DLX5, DOCK11, EDN2, EGF, EIF4EBP1, EPAS1, EPHB2, ERBB2, ERBB4, EREG, FBXW11, FGFR1OP2, FKBP5, FOS, FRS2, FYN, G6PD, GAB1, GABARAPL2, GATA6, GFRA1, GJA1, GJA9, GNAQ, GNB5, GNG2, GYS1, H2AC14, H2AC4, H2AX, H2BC12L, HELLS, HEY1, HGF, HOXB3, HS3ST3B1, IER2, IFNAR1, IFNGR2, IGFBP2, IL10, IL1R2, IQGAP1, IQGAP2, IRAK3, ITGAV, JUN, KAT2B, KIRREL2, KLF15, L1CAM, LBR, LCK, LEF1, LHCGR, LIN28A, LMO4, LRRFIP1, MAGI1, MAP2K1, MAP2K3, MAP2K7, MAP3K3, MAP3K8, MAP3K9, MAPK1, MAPK12, MCF2L, MDK, MECP2, MMP7, MSX2, MYB, MYBL1, MYBL2, MYC, MYO18A, NAMPT, NCK2, NCOA1, NCOA2, NCOA3, NCOR2, NCSTN, NFATC4, NFYA, NGEF, NINJ1, NKX3-1, NRG1, NRG2, NRG3, NSF, NTNG1, PARP1, PARP4, PAX3, PDE4B, PDE4C, PDGFD, PDPK1, PER1, PER3, PIAS3, PIK3CA, PIP4K2A, PIP5K1C, PLCB1, PLCB4, PLCG1, PMEPA1, POSTN, PPARA, PPP2R1A, PPP2R1B, PPP2R5C, PRKACB, PRKAR1A, PRKAR1B, PRKCA, PRKCE, PRKCI, PRKD3, PSENEN, PSMD7, PTK2, RAB2A, RAC1, RAC2, RAF1, RAG2, RALGDS, RALGPS2, RAP1B, RBL2, RFC3, RGS18, RHOA, RIPK2, RPRM, RPS19, RRAS2, RUNX1, SCO1, SENP2, SERPINF1, SESN2, SIRPA, SKP2, SLC18A2, SLC7A5, SLC7A8, SMAD2, SMARCE1, SMYD3, SND1, SNRPG, SPARCL1, SRGAP1, SSTR1, ST3GAL4, ST8SIA2, STARD13, STAT1, STAT3, STK10, TBL1X, TCF7, TCF7L1, TEAD2, TERF2, TFAM, TFAP2C, TGFBR2, TGIF1, THBS1, THEM4, TIMP1, TLE1, TNN, TRIM27, TXNIP, UGT2B10, UHMK1, UNC5A, USP2, USP7, VAV3, VEGFA, WHAMM, WLS, WNT10A, WNT5A, YWHAG, ZFYVE16, ZNF19

Column: 427_2023_709_MOESM4_ESM.xlsx-SOX2_targets_enrichment-Unnamed_21
Caption: goal, we first performed enrichment analyses on the lists of the known targets of **4**  Supplemental data file 4. GO analyses of TFs KLF4, MITF, NR3C1, and SOX2. (XLSX 2673 kb)
Genes (261): ABCB6, ACAT1, ACTN1, ACTN4, ACTR2, ADAMTS19, AGTR1, AKAP13, AKR1C3, AKT3, ALG10B, ANKFY1, ANKRD1, AP1S2, AP2M1, ARFGEF2, ARHGEF1, ARHGEF12, ARHGEF17, ARHGEF19, ARHGEF4, ARMC5, ARNT, ATF5, AXIN2, BDNF, BNIP3L, BSCL2, BTC, BTRC, CALM1, CAMK2B, CASP3, CAV1, CCNA2, CCND1, CCNE1, CD48, CDC25B, CDH13, CDK1, CHMP4B, CHPF2, CLASP1, CLDN11, CLDN3, CLDN6, CLP1, COG7, COL4A2, COPS2, CREB3L1, CREB3L4, CSNK1E, CSNK2A2, CTNNA1, CTNNA3, CTNNB1, DAPK1, DAPK3, DDX5, DKK1, DMD, DPYSL5, DST, DUSP6, EGLN1, ERBB2, EREG, ERLIN2, ETV4, ETV5, FADS1, FBXW8, FGF5, FNBP1, FOS, FRS2, FYN, FZD1, FZD2, FZD3, FZD6, GAB1, GAB2, GABARAPL2, GABBR2, GGA3, GIPC1, GIT1, GNG4, GOLGA7, GPX1, GULP1, H2AZ1, H2BC21, H2BC9, H3C11, HCLS1, HES6, HEY2, HGF, HMGN1, HSP90AA1, HUS1, IFNG, IGFBP3, IL1R1, IL1R2, IL6R, IQGAP3, IRAK3, JAK3, JUNB, JUP, KAT2B, KAT8, KDM6B, KDR, KIT, LAMTOR3, LBR, LEF1, LIN52, MAGI1, MAGI3, MAP2K1, MAP3K11, MAP3K9, MAPK1, MBTPS1, MED1, MED4, MGAT4C, MMP13, MRE11, MSH6, MT1F, MYC, MYL5, NAMPT, NCOA2, NCOA3, NCOR1, NEUROG2, NFATC4, NFE2L2, NFYB, NLK, NOG, NPM1, NQO1, NR6A1, NRG1, NRG2, NRG3, OLIG3, PAK3, PDGFB, PDK1, PDPK1, PELP1, PIK3CA, PIK3R3, PLCE1, PLCG1, PLCG2, PLXNA2, POLR1D, PPP2R1A, PPP2R5C, PREX1, PRKACB, PRKAR1B, PRKCA, PRKCE, PRKCI, PRKCQ, PTK2, PTK2B, RAB31, RAC1, RAC2, RAF1, RALBP1, RALGDS, RARA, RASA1, RBFOX1, RBFOX2, RBL2, RFC4, RGS17, RGS9, RHOA, RHOH, RIPK2, RPRM, RPS6KA5, RRM2, RUNX2, S1PR3, SACM1L, SAP30, SEMA6C, SFPQ, SH3GL2, SHC1, SHC4, SIRPA, SKP2, SLC16A2, SLC25A18, SLC38A1, SLC6A15, SLC9A8, SMAD2, SMAD3, SNAI1, SOX14, SOX7, SRRM2, SRSF2, SSTR5, ST6GALNAC3, STARD3, STAT1, STAT3, STC1, STX5, SURF1, TCF7, TCF7L2, TEAD1, TEAD3, TFAP2D, TGFBR2, THBS3, TLE1, TNFSF10, TOP3A, TP53, TRAF4, TRAF6, TRIM24, TRIM27, TYRP1, UNC5A, UNC5B, UNC5C, USP7, VAV3, VEGFA, WASF1, WDFY2, WNT10A, WNT5A, WWP2, YWHAG, YWHAQ, ZBTB33

Column: 427_2023_709_MOESM4_ESM.xlsx-SOX2_targets_enrichment-Unnamed_22
Caption: goal, we first performed enrichment analyses on the lists of the known targets of **4**  Supplemental data file 4. GO analyses of TFs KLF4, MITF, NR3C1, and SOX2. (XLSX 2673 kb)
Genes (243): ACAP1, ACSL6, ACTN1, ACTN4, ACVR1C, ADAM17, ADAMTS18, ADCY4, AKT3, ANKFY1, ANXA1, AP2B1, ARHGAP17, ARHGAP26, ARHGDIA, ARHGEF18, ARSA, ATF4, ATP6V1G1, AVPR1A, AXIN1, AXIN2, BDNF, BMP4, CADM3, CALM3, CAP2, CASP3, CBFB, CBX3, CCL2, CCNE1, CCNE2, CD2BP2, CDC25A, CDC25B, CDC26, CER1, CHEK1, CHGB, CLDN11, CLDN14, CLDN5, CLDN6, COG2, COL4A2, COL4A3, CPT1A, CREB3L1, CREB3L2, CREBBP, CSNK1D, CSNK2A1, CSNK2A2, CTNNA1, CTNNA3, CTNNB1, CTSH, CUL1, CYP1A1, CYP51A1, DDX17, DHH, DHRS3, DKK1, DKK2, DMD, DPPA4, DPYSL2, DPYSL3, DUSP4, DVL2, EGF, EGFR, EGR1, EML4, EREG, ETV5, F2R, FBXW11, FNBP1, FRS2, FUT8, FYN, FZD2, FZD5, FZD9, G6PD, GAB1, GAB2, GABARAPL1, GAD1, GADD45B, GALNT1, GIT1, GLCE, GNA11, GNE, GRB14, GRB2, GTPBP2, H2AZ1, H3C2, H4C1, HBEGF, HCK, HEY1, HEY2, HGF, HSPA5, HUS1, IL10, IL1R1, IL1R2, IL6, ITGAV, JAK1, JAK3, JUN, JUNB, JUP, KAT2B, KDM6B, KDR, KIF20A, KIRREL3, KPNA2, KRAS, LBR, LHCGR, LRAT, MACROH2A2, MAP2K1, MAP2K3, MAPK1, MCF2, MCF2L, MDM2, MED30, MEF2D, MGAT4B, MRAS, MRE11, MSH2, MSH6, MT1G, MTHFD2, MYB, MYC, MYH14, MYL5, NCOA1, NCOA2, NCOR2, NECTIN3, NKX2-2, NMI, NRG2, NRG3, OLIG2, PAFAH1B1, PARD3, PARP2, PAX2, PDGFA, PDGFB, PDGFC, PIAS4, PIK3CA, PIK3R3, PLCB1, PLCB4, PLCG1, PLCG2, PLXNA2, PPARG, PPP2R5A, PRKACB, PRKCA, PRKCE, PRKCI, PRKCQ, PSENEN, PTGER4, RAB5B, RAC1, RAF1, RALBP1, RBL2, RGS9, RHOA, S100A2, SCG3, SCN1A, SENP2, SERPINB3, SERPINB9, SFRP1, SH3GL2, SH3PXD2A, SHC1, SHC3, SIPA1, SKP2, SLC7A7, SLC9A9, SLIT2, SPATA7, SRSF4, ST3GAL1, STAT1, STAT3, STAT5A, STMN1, TBL1XR1, TCF7L2, TEAD2, TEAD4, TFAM, TFAP2E, TFE3, TGFBR2, TIAM1, TIGAR, TNFRSF11B, TNR, TOX, TRAF4, TRIM24, TYRP1, UBB, UBC, UBE2E3, UNC5B, VAV3, VEGFA, VPS28, WASF2, WNT10A, WNT5A, WWTR1, ZEB1, ZNF14

Column: 427_2023_709_MOESM4_ESM.xlsx-SOX2_targets_enrichment-Unnamed_23
Caption: goal, we first performed enrichment analyses on the lists of the known targets of **4**  Supplemental data file 4. GO analyses of TFs KLF4, MITF, NR3C1, and SOX2. (XLSX 2673 kb)
Genes (244): ABCB1, ABCC5, ACOT8, ACSL5, ACTN1, ACTN4, ACTR2, ACVR1B, ADAMTS17, ADCY4, AKT1S1, AKT3, ALDH1A3, ANK2, ANK3, AP2M1, APOE, ARAP2, ARHGDIA, ARHGEF10, ARHGEF12, ARHGEF17, ARID1A, ASH1L, ATAD2, ATM, AXIN1, B4GALT6, BCL6, BCORL1, BMP2, BMP4, BTC, C1QBP, CACNA2D1, CALM1, CAMK2D, CAPN1, CARD11, CARM1, CAV1, CCNA2, CCNE1, CCNE2, CDC25B, CDC42BPA, CDH10, CDH15, CDH23, CDKL5, CDKN2B, CHMP4C, CLASP2, CLDN4, CLDN5, COG2, COL1A2, COL21A1, COL4A1, COL4A2, CPT1A, CREB3L2, CRY1, CSNK1E, CSNK2A2, CSRP1, CTNNA2, DAG1, DAXX, DDX17, DEPDC1B, DKK1, DUSP1, E2F3, EARS2, EDN1, EGF, EGR1, ELOVL6, ERBB2, EREG, FBXW11, FBXW7, FGF17, FGF20, FKBP4, FNBP1, FOS, FOXO3, FRS2, FYN, FZD5, GAB2, GAD2, GADD45B, GBF1, GNA12, GNAQ, GNG8, GPX1, GRB2, GTSE1, H2AX, H2BC3, H2BC9, H3C3, HBEGF, HEY2, HGF, HMGN1, HNF1B, HSP90AA1, IFNG, IL15RA, IL6R, ISL1, ITGA1, ITGA5, ITGB8, ITPR1, JAK1, JAK3, JUN, JUNB, KCNJ6, KIRREL2, KRT6B, KSR1, L1CAM, LAMB3, LEPR, LRRFIP1, MAGI2, MAP1B, MAP2K1, MAP2K3, MAP2K6, MAPK1, MED31, MED4, MET, MMP16, MND1, MOGS, MYB, MYC, MYH14, NANOG, NCAM1, NCOA1, NCOR1, NCOR2, NECTIN2, NEDD4L, NGEF, NLK, NR2F6, NRG2, NTRK3, PAX3, PDE12, PDE1B, PDGFB, PDPK1, PFN1, PIAS4, PIK3CA, PIK3R2, PIK3R3, PITX3, PKM, PLCB1, PLEKHG6, PLXNA1, POM121, POT1, PPP2R5C, PRKACB, PRKAR1A, PRKAR1B, PRKCA, PRKCH, PRKCI, PSMD1, PTK6, RAB38, RAB5B, RAC1, RAF1, RALBP1, RASA1, RBL2, RGS14, RGS6, RHOA, RHOF, RIPK2, RNMT, RPL37, RPS6KA2, RUNX1, RUNX2, S1PR2, SCN1A, SEC24B, SFRP4, SHC1, SHC3, SIVA1, SLC11A2, SLC24A2, SLC6A14, SLC7A8, SMARCE1, SMO, SOCS6, SOX5, SRSF4, ST3GAL2, STARD8, STAT1, STAT3, TBL1X, TEAD3, TEAD4, TGFBR2, TGIF1, TIAM1, TICAM2, TLE5, TNFSF11, TNRC6A, TNS4, TP53, TXNIP, UBC, UBE2E1, USP2, VAV3, VHL, WASF3, WNT8A, WWP1, ZNF423

Column: 427_2023_709_MOESM4_ESM.xlsx-SOX2_targets_enrichment-Unnamed_24
Caption: goal, we first performed enrichment analyses on the lists of the known targets of **4**  Supplemental data file 4. GO analyses of TFs KLF4, MITF, NR3C1, and SOX2. (XLSX 2673 kb)
Genes (253): ABCG1, ACTN1, ADAM10, ADCY3, ADCYAP1, AGAP1, AGTR1, AKT1S1, AKT3, ANK2, ARAP3, ARHGEF1, ARHGEF10, ARHGEF12, ARID1B, ATF4, AXIN1, AXIN2, BCOR, BCR, BHLHE40, BIRC5, BLK, BTC, CACNA2D3, CACNG3, CADM1, CALM1, CALM2, CAMK2B, CASK, CCNA2, CCNE1, CD36, CDC26, CENPF, CHMP4B, CISH, CLDN3, CLDN4, CLDN8, CLOCK, COL27A1, COL2A1, COL4A1, COL4A3, COL6A1, COX6C, CPT1A, CREBBP, CSGALNACT2, CSNK1D, CSNK1E, CSNK1G3, CSNK2A1, CSNK2A2, CTBP2, CTNNA1, CTNNA2, CTNNA3, CTSF, CYP26C1, DAAM1, DBF4, DGKK, DKK2, DLG4, DNM1, DPYSL3, E2F3, EBF1, EDIL3, ELMO1, EPHA1, EPHB2, EPHB3, EREG, ETHE1, F2R, FARP2, FBXO2, FBXW11, FBXW2, FGF13, FGFR1, FOS, FOXA2, FRMD1, FYN, FZD2, FZD7, GAB1, GADD45A, GAS6, GGPS1, GRB2, GTPBP2, H2AC14, H2AC16, H2BC26, H2BC3, H3C4, HAND2, HBEGF, HCK, HEY2, HGF, HOXA2, HPN, HUS1, IGFALS, IL2, IL6R, IQGAP1, IRAK3, ITGAV, JAG1, JAK1, JUN, KCTD1, KDR, KIRREL2, LCK, LEFTY2, LGALS8, LRIG1, LTBP1, MAP2K1, MAP2K3, MAP2K6, MAP3K1, MAP3K12, MAPK1, MAPK9, MBP, MCF2L, MED1, MED4, MET, MMP7, MT1H, MUSK, MYB, MYL5, NCOA1, NCOR1, NECTIN1, NECTIN4, NRG1, NRG3, NTRK3, NUP88, OPRK1, PARD3, PARP16, PDE1A, PDGFA, PDHA2, PFN2, PIK3C3, PIK3CA, PIK3R1, PIK3R2, PIK3R3, PJA1, PLCB4, PLCG1, PLXNA1, PPARGC1A, PPM1A, PPP1R16B, PRKAR1A, PRKCA, PRKCE, PRKCH, PRKCI, PRKCQ, PRKDC, PSENEN, PSMF1, PTK2B, RAC1, RAC2, RAF1, RHOA, RHOB, RHOD, RIN2, RUNX2, SCN5A, SCO1, SDK1, SEC24D, SFRP1, SFRP4, SH2B3, SHC1, SIVA1, SLC19A2, SLC24A4, SLC4A7, SLC6A13, SLC9A8, SMO, SNRPA1, SOAT1, SOCS2, SPINT1, SRC, SREBF2, SRSF6, STARD13, STARD8, STAT3, STIM1, TCF7L1, TCF7L2, TERF2IP, TEX15, TFDP1, TGFA, TGFB2, TGFBR2, TGIF2, TIAM1, TIMP4, TLE4, TMEM170A, TNFRSF1B, TNFSF11, TNRC6B, TP53, TP63, TRAF6, UBE2E2, UNC5C, USP5, USP7, VANGL2, VAV2, VAV3, VCAN, VHL, VRK2, WASF1, WDFY2, WNT5A, WNT8A, XRCC5, YWHAG, ZFPM2, ZNF14, ZW10

Column: 427_2023_709_MOESM4_ESM.xlsx-SOX2_targets_enrichment-Unnamed_25
Caption: goal, we first performed enrichment analyses on the lists of the known targets of **4**  Supplemental data file 4. GO analyses of TFs KLF4, MITF, NR3C1, and SOX2. (XLSX 2673 kb)
Genes (249): ACOT7, ACOT8, ACTN1, ACTN4, ADAM10, ADAM17, ADCY2, ADCY3, ADCY4, AMPH, ANK3, ANXA5, AP1S3, ARAP1, ARF6, ARHGAP26, ARHGDIB, ARHGEF12, ARHGEF18, ATF4, AXIN2, B4GALT4, BCL2L1, BCL2L11, BGN, BHLHE40, BRD1, BTC, CABLES1, CAV1, CAV2, CCNE1, CCNE2, CD109, CDR2, CLDN14, CLDN4, CLDN5, CLDN6, CLOCK, COL2A1, COL4A2, COL4A3, COL4A5, COL4A6, CREB3L2, CREB5, CREBBP, CRY1, CSNK1D, CSNK1G3, CSNK2A1, CTNNA2, CTSD, CYP39A1, DAPK1, DDIT3, DHRS9, DKK1, DNAJC8, DOCK1, DSCAM, DVL2, E2F3, EDN1, EGLN3, EGR1, EIF4E1B, EIF4E2, EML4, ENPP1, EPHA1, EPHB1, FBXW11, FBXW7, FGF13, FGF17, FGFBP1, FGFR1, FGFR2, FKBP4, FRMD6, FRS2, FYN, FZD5, FZD7, GAB1, GABRG2, GATA6, GNG12, GNG8, GRB2, GRIA3, GTF2F2, H2BC12L, H2BC5, H2BC9, H3C14, H3C6, HAND1, HOXA1, HPCAL1, HUS1, IFNA14, IGFBP3, IL1R1, IL6, IL6ST, INHBA, IRAK3, IRF7, ITGA1, ITGA5, ITPR1, ITPR2, JAK1, JAK3, JUN, JUNB, KDR, KIF20A, KLK3, KPNA3, KRAS, KRT6A, KSR1, LCK, LRPPRC, LYPD1, MAGEA1, MAGOH, MAML3, MAP2K1, MAP2K6, MAPK1, MAX, MBD2, MED1, MET, MME, MUSK, MYCN, NCOA1, NCOA2, NCOR1, NCOR2, NDC1, NECTIN3, NEDD4, NEDD4L, NFYA, NGEF, NOLC1, NRG3, OLIG2, PAQR3, PARD3, PDGFB, PDPK1, PIAS3, PIK3CA, PIK3R1, PIP5K1C, PKNOX1, PLA2G10, PLA2G3, PLCB1, PLCB4, PLCG1, POU5F1, PPARGC1A, PPARGC1B, PPID, PRKACB, PRKAR1A, PRKCA, PRKCE, PRKCH, PRKCI, PRMT5, PTCH1, PTGER2, RAB2A, RAC1, RACK1, RAF1, RBL2, RBP1, RHOA, RIPK2, RPL37, RPP38, RPS6KA2, S1PR3, SERPINB4, SFRP2, SGCG, SH2B2, SHC4, SLC26A2, SLC2A13, SLC5A6, SLC9A9, SMAD2, SMAD3, SMO, SND1, SQLE, SRC, SRSF7, STARD8, STIM2, TBL1XR1, TCF7L1, TCF7L2, TFDP1, TFDP2, TGFA, TGFB2, TGFBR2, TGFBR3, THBS1, TIAM1, TIGAR, TLE5, TMOD1, TNR, TNS4, TOX, TP53, TRAF5, TRAF6, TRAPPC4, TRIB3, TRPM2, UBE2E3, UNC5C, VANGL1, VAV3, VEGFA, WASF1, WASF2, XRCC5, YES1, ZC3HAV1, ZCRB1, ZEB1, ZEB2, ZNF14

Column: 427_2023_709_MOESM4_ESM.xlsx-SOX2_targets_enrichment-Unnamed_26
Caption: goal, we first performed enrichment analyses on the lists of the known targets of **4**  Supplemental data file 4. GO analyses of TFs KLF4, MITF, NR3C1, and SOX2. (XLSX 2673 kb)
Genes (243): ACTN1, ACTR2, ADAM17, ADCY2, ADCY4, ADRB1, AGTR1, AKT1S1, AKT3, ALDH1A2, ALDH3A1, ANK2, ANK3, APLP2, ARAP1, ARF6, ARHGAP32, ARHGEF12, ARHGEF17, ARID5B, ATF3, ATF4, AXIN1, B3GALNT2, B4GALT5, BCAR1, BCL2, BCL2L1, BCORL1, BEX3, BHLHE40, BID, BOK, CACNA2D1, CACNA2D4, CACNG4, CALM2, CAMK2D, CASK, CCNE1, CCNE2, CD2AP, CDC27, CDCA8, CDH10, CDH11, CDK2, CDON, CFTR, CIRSR, CLDN11, CLDN3, COL4A2, COL4A3, COL4A5, COL4A6, CPT1A, CREB5, CREBBP, CRIPTO, CSNK1E, CSNK2A2, CTBP2, CTNNA3, CTSA, DAG1, DAXX, DBF4, DCN, DCT, DDIT3, DDIT4, DDX39A, DECR1, DGKH, DKK1, DKK2, DNM2, DST, EIF2AK2, EPHB4, EREG, EZH2, FGF13, FGFR1, FKBP5, FOS, FRS2, FZD3, GATA3, GFRA1, GLCE, GNG11, GPAM, GREM2, GSTP1, GTF2H1, H2BC21, H2BC3, H2BC5, H3-3B, HAND1, HBEGF, HESX1, HIPK2, HKDC1, HSP90AA1, HUS1, IER2, IFNAR2, IFNG, IL1R1, IL1R2, IL23A, INPP4B, IQGAP1, IRF1, ISL1, ITGA3, ITPR1, JAG1, JAK1, JUN, JUNB, JUP, KCNQ2, KIT, LBR, LCK, LTBP1, LYN, MAP2K1, MAP3K8, MCF2, MCL1, MDM2, MGMT, MLH1, MRE11, MTNR1A, MYH10, MYL1, MYL5, NCOA2, NCOA3, NCOR2, NECTIN2, NFYB, NOG, NRG1, NRG3, NUP93, PARD3, PARP1, PARP9, PDGFA, PDHA1, PDPK1, PDYN, PELI1, PELO, PFN1, PIAS3, PIK3CA, PIK3R2, PIK3R3, PLA2G4A, PLAUR, PLBD1, PLCB1, PLCG1, PLCL1, PNISR, POU2F1, POU5F1, PPARA, PRKACB, PRKCA, PRKCE, PRKCH, PRKCQ, PRKD3, PRKX, PRSS8, PTCH1, PTPN6, RAC1, RAF1, RARA, RBL2, RGS16, RHOA, RHOB, RHOD, ROR1, RPL37, RRAGA, RRAS2, RUNX1, RXRG, SDCBP, SEMA4A, SEMA6D, SFRP4, SHC1, SLC1A5, SLC24A3, SLC26A2, SMAD1, SMAD3, SMAD6, SMO, SRC, SRSF6, STARD5, TBL1XR1, TCF7L1, TCF7L2, TEAD1, TERF1, TFDP1, TFDP2, TGFBR2, TGM2, THSD4, TLE3, TM4SF1, TNFRSF10B, TNIK, TNR, TNS3, TP53, TRAF5, TRIB3, UBE2E1, USP8, VPS28, WASF2, WNT11, WNT5A, WNT7B, YWHAG, ZFPM1

Column: 427_2023_709_MOESM4_ESM.xlsx-SOX2_targets_enrichment-Unnamed_27
Caption: goal, we first performed enrichment analyses on the lists of the known targets of **4**  Supplemental data file 4. GO analyses of TFs KLF4, MITF, NR3C1, and SOX2. (XLSX 2673 kb)
Genes (236): ACSL1, ACTN4, ACVR1C, ADCY1, ADCY3, ADCY4, ADRB2, AGTR1, AJUBA, AKT1S1, ALDH1A1, AMPD3, ANK3, ANXA1, ARAP2, ARFGAP3, ARHGEF17, ARHGEF18, ATF3, ATF4, ATG12, BBS2, BCAR1, BCL3, BTC, BTRC, CACNA1B, CACNA2D1, CASK, CAV2, CCNB2, CCNE1, CCNE2, CDH18, CDK1, CDKN2B, CLDN12, CLDN14, CLDN5, CLDN6, CLDN8, CLOCK, CLPS, COL4A2, COL4A6, COL5A1, COPS7A, CREB3L2, CREB5, CREBBP, CSNK1D, CSNK2A1, CTBP2, CTNNB1, CTSB, CYP51A1, DAPP1, DCC, DDX5, DEPDC1B, DHH, DKK1, DKK2, DLX1, DNM3, DSP, DUSP1, DYNC1LI1, ECT2, EGF, EIF4E2, EPHA3, EPHB3, EPS15, ERAS, ERBB2, EREG, ESPL1, FABP1, FAR2, FBXW7, FDFT1, FGF18, FGFR1, FN1, FOS, FRS2, FSCN1, FYN, FZD7, GAB2, GADD45A, GADD45B, GATA3, GIT1, GNG13, GPX1, GRB2, GRIA1, GTF2H2, H2BC15, H2BC21, H2BC5, H4C1, H4C12, HBEGF, HDAC2, HGF, HLA-G, HNF1B, HOXA2, IFNG, IGF1, IGFBP3, IL15RA, IL6R, IL6ST, INPP4B, IQGAP2, ITGA1, ITGA9, ITPR3, JAK1, JAK3, JUN, KATNAL2, KCTD15, LEF1, LYN, MAP2K1, MAP3K9, MAPK8IP2, MED4, MET, MFNG, MGAM, MMP7, MTMR1, MUSK, NCOA1, NCOA2, NCOR2, NLK, NOTCH1, NPM1, NR0B1, NRG2, NTRK3, OBSCN, OTX1, P3H1, PARD3, PARP14, PAX7, PCDH7, PDE1B, PDPK1, PECAM1, PFN1, PIAS3, PIK3C3, PIK3CA, PIK3R1, PIK3R2, PIK3R3, PIP5K1C, PLAUR, PLCL2, PLEKHG3, PLXNA4, PODXL, PPM1A, PRKCA, PRKCI, PRKCQ, PRKDC, PSENEN, RAB5B, RAF1, RALB, RARA, RBFOX1, RGS18, RHOA, RHOB, RIPK2, RPL37, RPL39, RRAGC, RRAS2, RUNX3, SCD, SCNN1A, SCO1, SERPINB5, SFRP1, SHC1, SHC3, SHC4, SIK1, SLC24A4, SLC26A1, SLC4A7, SLC5A1, SMAD3, SMURF1, SQSTM1, SRC, SRSF7, STARD6, STAT5A, TAGLN2, TCF7, TCF7L1, TEAD2, TERF2, TFDP1, TFDP2, TLE6, TNFRSF10B, TP53, TRAF6, TRIB3, TXNIP, UBE2E2, USP7, VAV2, VCAN, VDAC3, VEGFA, WNT5A, WNT7B, WT1, ZBTB33, ZEB1, ZFYVE16

Column: 427_2023_709_MOESM4_ESM.xlsx-SOX2_targets_enrichment-Unnamed_28
Caption: goal, we first performed enrichment analyses on the lists of the known targets of **4**  Supplemental data file 4. GO analyses of TFs KLF4, MITF, NR3C1, and SOX2. (XLSX 2673 kb)
Genes (237): ABL1, ACACA, ACTN1, ACTN4, ADAM10, ADCY2, ADCY7, AGAP1, AKAP6, ANGPT1, ANK2, ANK3, ARHGAP26, ARHGAP45, ARHGEF17, ARHGEF18, ATF5, ATP1B1, ATP2B1, AXIN1, AXL, B3GNT7, BCL2, BHLHA15, BIRC5, BLK, BMPR1A, BTC, CACNA2D3, CAMK2B, CAV1, CCNE2, CDC25A, CDC27, CDCA8, CDH10, CHAC1, CISH, CLDN11, CLDN7, CNTN6, COL2A1, COL4A1, COL4A5, CRABP2, CREB5, CREBBP, CSNK1E, CTBP2, CTNNA2, DAXX, DDIT3, DDX39A, DDX5, DKK2, DNM1, DNM2, DYNC1LI1, EARS2, EED, EGF, ELOVL6, ENAH, EPHA1, EREG, FOS, FUCA1, FZD2, FZD6, GAB2, GADD45B, GAPDH, GNAO1, GNG13, GRB2, H2BC12L, H2BC14, H2BC21, H4C1, HBEGF, HDAC1, HDAC2, HDAC4, HES6, HESX1, HGF, HLA-E, HLA-G, IDH2, IFNA14, IFNAR2, IGFBP3, IL1R1, IL1R2, IL6ST, IQGAP3, ISL1, ITPR1, ITPR2, JUN, KAT2B, KIF20A, KIT, LATS2, LCK, LEF1, LHX1, LLGL1, LYPD3, MAML3, MAP2K1, MAP4K4, MAPK1, MAPK8IP1, MAPKAP1, MAPT, MDM2, MIB2, MIS18A, MRAS, MRPL13, MUSK, MYH10, MYL5, NCOA3, NCOR1, NECTIN1, NFATC3, NGEF, NR2F2, NRG1, OBSCN, PARD3, PARP1, PARP8, PARVA, PDE1A, PDGFB, PDPK1, PFN2, PHLPP1, PIAS3, PIK3CA, PIK3R1, PIK3R2, PKNOX1, PLA2G5, PLAC8, PLBD1, PLCB4, PLCG2, PLCL1, PLEKHG3, PLIN2, PLXNA3, PMM1, PPARG, PRKAR1B, PRKAR2A, PRKCA, PRKCI, PRKCQ, PRKCZ, PRKD2, PRPF38A, PTK2, PXN, RAB2A, RAB5B, RAC1, RAF1, RALBP1, RARA, RBP1, RGS17, RHOA, RNF144B, RPL37, RPS11, RRAGD, RXRG, S100A2, SCO1, SDC1, SERPINB5, SFRP2, SFRP4, SH3GL2, SHC1, SHC4, SKIL, SLC20A2, SLC26A1, SMAD3, SMAD5, SMARCA2, SNRPA, SOAT1, SPINT1, SQSTM1, SRSF9, STAT1, STAT5A, STRADB, SVIL, TBL1XR1, TCF7, TCF7L1, TCF7L2, TEAD3, TFAP2A, TFDP2, TGFA, TGFBR2, TIAM1, TLE2, TMEM126B, TMEM87A, TNRC6C, TP53, TPM2, TRAF6, TRIB2, TRIB3, TRPC4AP, TXNIP, UBE2R2, UBE4A, VANGL1, VAV2, VAV3, VDAC1, WNT5A, WWTR1, YWHAG, ZEB2, ZFYVE16

Column: 427_2023_709_MOESM4_ESM.xlsx-SOX2_targets_enrichment-Unnamed_29
Caption: goal, we first performed enrichment analyses on the lists of the known targets of **4**  Supplemental data file 4. GO analyses of TFs KLF4, MITF, NR3C1, and SOX2. (XLSX 2673 kb)
Genes (242): ACTN4, ADAM10, ADAMTS16, ADCY2, ADCY4, AGRN, AKAP6, AKT1S1, ANAPC10, ANK3, APOA2, ARAP1, ARAP3, ARC, ARHGAP32, ARHGEF10, ARHGEF12, ARHGEF3, ATF4, AXIN1, AXIN2, B3GNT2, BCL2L1, BCR, BIRC5, BMX, BNIP3, BTC, BTRC, CACNA2D3, CACNB3, CAMK2B, CAMK2D, CANX, CARM1, CASK, CAV2, CBFB, CCNE1, CCNE2, CD44, CDC25A, CDC25B, CDH11, CDH12, CDK19, CENPH, CGN, CISH, CLDN4, CLDN5, CLDN8, CLOCK, COL4A1, COL4A2, COL4A3, COL4A6, CSNK1D, CSTF3, CTBP2, CUL5, DCC, DCN, DCT, DEPDC1B, DIAPH3, DNM2, DVL2, DYNC1LI1, DYNC1LI2, EDN2, EGF, EPHA3, EPHB2, EREG, ESPL1, FANCC, FARP2, FAS, FASN, FGF10, FNDC3A, FOXA2, FOXO3, FUCA1, FZD5, FZD6, GAB1, GABARAP, GADD45A, GADD45B, GADD45G, GAS1, GATA6, GCK, GNAI1, GRB2, GRIA2, GRID1, GSN, GTF3C3, H2BC21, H4C13, HBEGF, HDAC2, IDO2, IFNAR2, IGF1, IL17RD, IL1R1, IL2, ITPR1, KALRN, KIF20B, KRAS, LAMA2, LATS2, LDHB, LEF1, LEFTY2, LMO4, LRP5, LYN, MAF, MAGI1, MAGI2, MAML3, MAP2K1, MAP2K3, MAP2K7, MAPK15, MAPKAPK3, MBTD1, MCF2, MCM3, MED1, MED4, MET, MID1, MOV10, MRAS, MYO9A, NCOA3, NCOR1, NEDD4L, NFATC2, NME1, NOTCH1, NRG3, NUP93, PARP1, PDE1B, PDE4D, PDGFB, PDK1, PDPK1, PER2, PFN1, PFN2, PHLPP1, PIAS3, PIK3CA, PIK3R1, PIK3R2, PIK3R3, PLCB4, PLCG1, PLIN2, PLXNA4, POLA1, PPARD, PPARG, PPP2R5A, PRKACB, PRKAR1B, PRKCA, PRKCE, PRKCH, PTCH2, PTK2, PXN, RAB11FIP1, RACK1, RAD50, RAF1, RALBP1, RARA, RBL2, RGS14, RHOA, RHOB, RHOU, RPL23, RPL37, RUNX2, SCO1, SDC1, SDC4, SEMA7A, SFRP1, SHC3, SHC4, SHMT2, SLC20A1, SLC24A3, SNTA1, SQSTM1, SRC, SREBF2, SRFBP1, SRSF9, ST8SIA4, STARD7, STAT1, TCF7, TCF7L1, TEAD4, TERF1, TFAM, TFAP2B, TGFB2, TIAM1, TLE1, TLE5, TLR4, TNRC6C, TP53, TPM1, TRAF6, TRIB3, USP2, USP8, VAV2, VAV3, VCAN, WASF1, WNT3, WNT7B, XPC, YES1, ZC3H11A, ZFYVE16

Column: 427_2023_709_MOESM4_ESM.xlsx-SOX2_targets_enrichment-Unnamed_30
Caption: goal, we first performed enrichment analyses on the lists of the known targets of **4**  Supplemental data file 4. GO analyses of TFs KLF4, MITF, NR3C1, and SOX2. (XLSX 2673 kb)
Genes (221): ACSL1, ADAM17, ADAMTS15, ADCY1, ADCY3, AGAP3, AGRN, ARHGAP12, ARHGAP26, ARHGEF10, ARHGEF17, ARHGEF18, ARHGEF19, ARHGEF4, ARNT, ATP1B1, ATRX, AXIN1, AXIN2, B4GALT6, BCR, BTC, BTD, CACNA2D4, CACNB2, CAMK2B, CAMK2D, CAP1, CASK, CCNE1, CD47, CDK6, CENPN, CHAC1, CHMP4C, CLDN12, CLDN19, CLDN3, CLDN4, CLOCK, COL4A2, COL4A6, CREB5, CREBBP, CSNK1D, CSNK2A1, CSNK2A2, CSTF2, CTNNB1, DAAM1, DDIT3, DDIT4, DEPDC1B, DHDDS, DIAPH1, DKK1, DNM1, DUSP6, DYNC1LI2, EDEM1, EGF, EPAS1, EPHA3, FAR2, FASN, FGF10, FGF13, FGF17, FGFR3, FN1, FOS, FOXA2, FOXO1, FRS2, FUS, FZD7, GAB1, GABRG2, GADD45A, GATA3, GATA6, GCM2, GFOD1, GNAI2, GNAQ, GNG10, GRK5, GTF3C4, H4C1, HDAC1, HDAC4, HGF, HLA-E, HSPA1B, IFNA14, IFNG, IFRD2, IL1R1, IL6ST, ISG15, ITGA3, ITPR2, JAG1, JUP, KAT2B, KCNQ2, KDM4C, KIT, KRT14, LAMA1, LAMA2, LARS2, LEF1, LRP5, MAP2K1, MAPK1, MCM3, MED4, MET, MIB1, MOV10, MSH2, MTAP, MYT1, NCOR1, NKX3-1, NOTCH1, NPY1R, NSMCE2, OBSCN, PAFAH1B1, PARD3, PARP4, PAX7, PDE1A, PDE1B, PDE4D, PDGFA, PDGFB, PDPK1, PELI1, PER1, PFN1, PIK3CA, PIK3R1, PIK3R2, PIK3R3, PLA2G6, PLEKHG4, PLXNA2, PLXNA3, PPARG, PPP1R14C, PPP1R15A, PPP2R5C, PPRC1, PRKAR1A, PRKAR1B, PRKCA, PRKCI, PRKCQ, PRKCZ, PRKD2, PRKDC, PTCH2, PXN, RAB4A, RAD51C, RAF1, RALGDS, RDH11, RHOA, RNMT, RPL39, RPS11, SEMA4A, SENP1, SETD1B, SF3B4, SFRP2, SHC1, SHC3, SHC4, SKA2, SLC1A1, SLC20A2, SLC27A5, SLC7A5, SMAD2, SMAD3, SMAD7, SPINT1, SPNS1, SQLE, SRC, STAT3, STAT5A, TBL1XR1, TCF7, TERF2, TFDP1, TFDP2, TGFA, TGFBR2, TIAM1, TLE1, TP53, TRIB3, UBE2R2, UBR5, VAV2, VEGFA, WASF2, WNT4, WNT5A, ZEB1, ZNF19, ZNF274, ZNF423, ZSCAN25, ZW10

Column: 427_2023_709_MOESM4_ESM.xlsx-SOX2_targets_enrichment-Unnamed_31
Caption: goal, we first performed enrichment analyses on the lists of the known targets of **4**  Supplemental data file 4. GO analyses of TFs KLF4, MITF, NR3C1, and SOX2. (XLSX 2673 kb)
Genes (235): ACTN1, ACTN4, ACTR3B, ADAM17, ADCY3, ADCY7, ADRB3, AGO3, AGTR1, ALG10, ANAPC4, APC, ARHGAP20, ARHGEF1, ARHGEF12, ARHGEF18, ARID5B, ATF4, AXIN1, BDNF, BLK, BTRC, CACNA2D4, CACNB3, CAMK2D, CARM1, CCNB1IP1, CCNE1, CCNE2, CDC25A, CDC42EP4, CDH11, CDH13, CDK6, CDK8, CFP, CHMP2A, CHST5, CLDN3, CLDN4, CLDN7, CLOCK, CLPS, COL4A1, COL4A5, CPT1C, CSNK1E, CSNK2A1, CTBP2, CUL1, DAAM1, DDC, DEPDC1B, DGKQ, DKC1, DLC1, DMC1, DNAJA1, DNM1, DNM2, DNM3, DNMT3A, DOK5, DPEP3, DYNC1LI2, EGF, EGFR, EHD4, F2R, FARP2, FBXW7, FGFR2, FKBP4, FKBP5, FN1, FOS, FOXO1, FZD1, FZD6, FZD9, GAB1, GADD45B, GAS2L1, GATA5, GCLC, GCM1, GHRHR, GNB2, GNG10, GPAM, GRK4, GSTP1, H2BC17, H2BC9, H3C1, H4C1, HAND1, HBEGF, HDAC2, HGF, HSP90AA1, IFNA14, IGF1, IGFBP3, IL1R2, IL2, IL6, IL6ST, ITGA1, ITGA3, ITPR1, ITPR3, JUN, KCNH2, KCNH8, LAMA1, LAMB3, LEF1, LRP5, MALT1, MAP2K1, MAPK12, MAPK8IP2, MAPKAP1, MAX, MCF2, MDM2, MED27, MED4, MEF2B, MEP1B, MIF, MLH1, MMP10, MRAS, MSH2, MTHFD2, MTMR1, MVD, MYL1, NCOR1, NCOR2, NGEF, NKX2-1, NLK, NOTCH4, OPRD1, P3H3, PARP1, PAX2, PDGFA, PDGFB, PDPK1, PELI3, PFN2, PIK3CA, PIK3R1, PIK3R2, PIK3R3, PKM, PKMYT1, PLCB1, PLCB4, PLEKHG4, PLPP1, PMAIP1, PPARA, PPARD, PRDM14, PRKACB, PRKAR1A, PRKAR1B, PRKCA, PRKCQ, PRKD3, PTK2, PTPN2, PXN, RAD21, RAP1B, RHOA, RHOB, RHOH, RHOU, RNASEH2A, ROR1, RPL21, RPL27, RPS10, RRAGA, RUNX2, SACM1L, SAV1, SETDB2, SF3B5, SGK3, SHC1, SKIL, SKP2, SLC20A1, SLC43A1, SMAD1, SMAD7, SMARCD1, SMURF1, SPRY1, SQSTM1, SRC, STAT1, STAT3, STK4, TFDP1, TFDP2, TGFA, TGFBR2, TIAM1, TMC5, TP53, TRAF6, TRIB3, TXNIP, UBB, UBE2H, UTRN, VEGFA, WASF3, WNT11, WNT3, WNT5A, XRCC5, YES1, ZC3H11A, ZFPM2, ZNF274, ZW10
